Paper: PMC11119275
Gene lists read by software from the paper's tables and supplementary files (Rummagene). Names were converted to human gene symbols, whatever the organism studied; row order is not kept.

Column: 12906_2024_Article_4497.nxml-Table_1-Gene_symbol; 12906_2024_Article_4497.nxml-Table_2-Targets; 12906_2024_Article_4497.nxml-Table_3-Target_name; 12906_2024_Article_4497.nxml-Table_4-Targets
Genes (10): TYMS, MMP9, CDK1, CHEK1, ERBB2, TTK, AURKB, PLK1, CCNA2, KIF11

Column: 12906_2024_4497_MOESM1_ESM.xlsx-Table_S3-Unnamed_1
Genes (494): KIFC1, SPAG4, HNF4G, TTK, STIL, ARL6IP1, PPP1R1B, CKS2, FCGBP, LAD1, UHRF1, PKP3, PLK4, CCNA2, SDC1, RASAL1, CCT5, BYSL, TOM1L1, WFDC2, MAP7, SACK1H, P2RY6, NHSL3, CDCA5, RAB25, SLC52A3, SPINK1, MNX1, SRD5A1, TPBG, ANKRD22, PTGES, ASPM, AHNAK2, IRF6, RAD51, GSDMC, MUC4, ADGRF1, GREM1, SYT12, ERBB3, CDCP1, EPCAM, CCDC34, MELK, CD1A, CST2, ITGB4, LGR4, RCC1, SPINT1, PRR11, FOXM1, BCAS4, CCNO, PARPBP, KCNN4, FGG, GPR87, MZB1, HTR3A, C17orf58, CDKN3, FOXA1, CKS1B, MUC3A, LY6K, VSIG1, MUC20, EHF, OAS1, PSAT1, HS6ST2, FA2H, ITPKA, IDH2, SLC25A10, EIF2AK1, ROMO1, THY1, CEACAM5, AOC1, MUC16, COL10A1, MUC5B, POSTN, RMI2, PLA2G2D, BIK, CHEK1, TUBA1C, CENPH, FUT8, OCIAD2, CDK1, TMEM92, TRIP13, MMP13, STAT1, BUB1B, SEZ6L2, DIO2, CASP6, TMEM106B, DEPTOR, PSPH, TFF1, GALNT6, UBE2T, PLD4, MND1, GNPNAT1, PAICS, CDH3, HKDC1, ASF1B, COL1A1, CEACAM6, RAC3, P3H4, ST6GALNAC1, LAMB3, SSR4, SHCBP1, SBK1, YWHAZ, RAB38, NLN, TMEM54, CKMT1B, PLA2G4A, KIF4A, SRCIN1, APOBEC3B, ADORA2B, CENPI, FAM111B, PTP4A1, KIF2C, S100A2, DSP, PRPS2, TNS4, FANCI, FEN1, RECQL4, TESC, BCL9, PRDX4, TYMS, CDH1, MET, CDC25C, XDH, GJB1, SOX4, FERMT1, SPAG5, OVOL2, TMC5, MISP, ABCC3, GPR39, QPCT, TPD52, DPP4, PTTG1, PTK6, CISD2, SEMA4B, IGLL5, MMP12, TMT1B, LGALS3BP, PDIA4, FGF11, EEF1A2, CHRNA5, MEX3A, HABP2, MAL2, CRABP2, CKMT1A, VWA1, HPRT1, NCAPH, AURKB, P4HB, KCNK5, CXCL14, MMP11, PABPC1, RTN4RL2, PBK, CENPM, SAPCD2, PPAT, CT83, MAD2L1, SIX1, PHLDA2, CXCL17, NUDT1, FHL2, KRT18, SPC25, TFAP2A, SFN, GALNT3, RRM2, CD24, LCN2, PDZK1IP1, ECE2, GOLM1, TPX2, PAEP, MCM2, KIF26B, CD27, CCNB1, MRPS35, MACC1, POF1B, ABHD11, NPM3, HELLS, PROM2, PTRH2, MIF, UBE2C, NUF2, RHOD, KIF20A, RAD54L, MARCKSL1, AK4, KRT19, SIX4, KIF11, CDCA2, DHFR, TMED2, CEACAM1, MXRA5, SLC52A2, FUT2, SULF1, GAPDH, PKMYT1, MUC21, MKI67, SPDEF, HMMR, PLK1, PITX1, ANLN, TRIM31, CDC6, CYP2J2, NDC80, RHOV, OPN3, NREP, NCAPG, MMP9, ARHGEF16, RNF43, GINS2, STRA6, PTPRH, DSG2, GDPD1, CLSPN, PAK1, BPIFB1, CDCA8, B3GNT6, ZDHHC9, NME1, MB, QPRT, FANCF, SMKR1, HMGB3, OTX1, SLC39A4, ERBB2, FABP6, JUP, MDK, SPINT2, SLC2A1, PFKP, HAMP, MAGED4, ADM2, PLEK2, SFRP4, ZWINT, XPR1, CDCA7, KRT8, F12, BATF, XAGE1A, CCL22, NT5E, LSR, CXCL13, MSH2, DTYMK, NME2, MYBL2, LDHA, IGFBP3, PDIA6, ARHGAP11A, CENPF, VTCN1, CEP55, MYEOV, CYP24A1, NIPSNAP1, LAPTM4B, KRT15, EGLN3, CHAF1B, SPP1, RAD51AP1, DARS2, CENPN, TOP2A, CLDN1, ELF3, BDH1, LIMK1, TSPAN1, GCNT3, SPIB, CDCA3, RPA3, SLC27A2, AMACR, NQO1, COL3A1, TMPRSS4, NET1, MRPL24, TRIM2, CLDN3, LGSN, AGR2, IGF2BP3, GALE, GPT2, GMDS, ATP1B1, KPNA2, OLA1, AURKA, CD79A, MMP7, FOXJ1, UNC5CL, CCL20, TXNDC5, GALNT14, SCG5, UGT8, NMU, COL17A1, XAGE1B, C2CD4A, ATIC, TROAP, DEPDC1, UBD, ECT2, BPIFA1, PRC1, UBE2S, FOXP3, COMP, RGS17, ETV4, WNT3, DTL, PAX9, CXADR, HMGA1, SRP9, ESPN, GGH, PKIB, TMEM14A, AQP3, CST1, ESRP1, ST14, GFRA3, NCAPG2, CD207, TOX3, CADM4, CP, TACSTD2, MMP1, EPHA10, KIF18B, EXO1, CCNE1, BUB1, PRAME, CHMP4C, TFPI2, FUT3, F2RL1, GTSE1, MSMB, SLC44A4, CD2AP, KIF15, COL11A1, SACK1A, GOLT1A, TK1, TWF1, MCM4, RBM47, SKA3, WNT7B, E2F1, S100P, CXCR3, TFF3, BIRC5, CCNB2, POLE2, CXCL10, CENPL, ALDH18A1, GPX2, TGFA, CCT3, CDC20, SLC7A5, FNDC1, SFXN1, LTB, JCHAIN, CKAP2L, PERP, LMNB1, CTHRC1, CDKN2A, PLS1, GRHL2, PPP1R14D, IQGAP3, PLAU, CXCL9, GJB2, PLEKHG6, CA9, DLGAP5, CENPU, SNRPD1, NEK2, KRT16, CENPA, SYT7, GOLPH3L, TUBB3, GINS1, FAM3B, CLDN4, RPL39L, KRT17, TFAP2C, SOX2, CCL19, EPHB2, NUSAP1, PYCR1, WDHD1, SLC39A11, RORC, ADAM12, HJURP, CR2, CBLC

Column: 12906_2024_4497_MOESM1_ESM.xlsx-Table_S4-Unnamed_1
Genes (378): ESRRG, CA1, HCK, S1PR2, EIF4E, TMPRSS6, OAT, HDAC2, NR3C2, STS, HSP90AB1, CLK4, PDE10A, GMPR, F10, ACADM, SPR, TTK, DPP4, CTSD, RELA, AKT1, NR3C1, APOBEC3A, TLR9, HDAC7, NFE2L2, RARG, TTR, BMP2, NR2E3, MTNR1B, CES1, AKR1C1, MAPK10, CHRFAM7A, MMP12, GSTA3, PGF, NR2F2, PIK3CD, CYP2C8, DPEP1, NT5E, FKBP5, GABRA5, FYN, CA7, GLO1, RFK, TGM3, MAP3K7, HSD17B1, CYP2D6, TERT, RIPK2, CHRNA7, PTPN11, CTSK, HTR1B, ERBB4, DCK, PTGS1, GCDH, CSK, LDHA, NAMPT, TLR8, F2, FAAH, CSF1R, CCR1, CXCL8, CASP1, AXL, CHRM4, ERBB2, CYP2C19, GPR84, KDM5A, PLA2G2A, PIK3CA, BRD4, RET, GLS, TPH1, CA6, CCNA2, HMGCR, RORA, CACNA1H, MMP2, GART, PGR, NR1H2, CHEK2, AKR1C2, SULT1A1, PRCP, TUBB2B, FGFR1, PTAFR, GCGR, IL2, PDPK1, DUSP6, GSTM1, ESR1, NFKB1, BACE1, FASN, JAK3, NOS3, MMP13, PPARA, GPR35, CYP1A2, KEAP1, FKBP1B, MIF, HTR6, ANXA5, IGF1R, GPR6, CDK1, AR, ADORA2B, MAPKAPK2, ADRA1A, SYK, THRA, MAPK14, NQO2, PTK2, TDO2, ADORA1, FABP6, MMP9, BTK, ADRA2C, PGGT1B, AURKB, MTHFD1, INSR, MCHR1, IMPDH2, MAP3K11, HSD17B2, TFPI, DCUN1D1, TAB1, SORD, RAB5A, CHRM2, METAP2, RXRB, FABP7, RARB, CTSS, BHMT, TRPV1, LYZ, MKNK1, PRKACA, ADORA2A, HDAC5, CDK2, CLK2, DRD4, CYP19A1, RNASE2, ACP3, STK17A, RORC, DYRK1B, HTR3A, S100A9, HSP90AA1, TYRO3, KIT, SHBG, ACACB, MTNR1A, ERAP1, PPIA, AGTR1, ADORA3, EGLN1, DUSP3, GSTA1, P2RX7, LCN2, ENPP1, PTPN1, FLT4, STAT1, LYN, GALR3, CYP3A4, LDHB, PROCR, CDK5R1, HIF1A, MCL1, FGG, FLT1, CLK1, ATG4B, HTR5A, PIM1, MTOR, TRPA1, GSTP1, CA2, NR1H3, MDM2, PAH, MME, PTPRG, CXCR4, MAPK8, CREBBP, GRK2, ADK, SLC6A4, FLT3, APOA2, SETD7, DOT1L, KDM5C, CA9, CA12, ADRA2B, ADH5, ACVRL1, CNR1, MMP8, CRABP2, PTGER3, AHR, BIRC7, BLVRB, PDGFRB, TUBA1A, HRH3, ISG20, UAP1, EIF2AK3, PSMB9, CA14, SRM, HTR1A, FABP3, NOS2, VDR, TAAR1, JAK1, KDM4C, DHODH, BCL2A1, PDGFRA, REN, BRAF, TYMS, GAK, GPBAR1, APAF1, GM2A, SEC14L2, RBP4, CLK3, GC, FGR, HPGD, PIK3CG, KDM4A, MAPK9, CFD, PIK3CB, ACHE, BCHE, ZAP70, PLK1, TRIM24, HRH1, ROCK1, HADH, KDR, EPHB2, EIF2AK1, LTA4H, JAK2, KIF11, HNF4G, GSTM2, TTPA, GHSR, CCNE2, F7, AMD1, FFAR2, AGTR2, CTNNA1, PPP1CC, EEA1, MKNK2, NTRK3, CHEK1, CARM1, EPHB4, RXRA, SLC9A1, MET, GSR, PRKCE, ESR2, EGFR, RAC1, CASP3, HTR2A, SERPINA1, CYP2C9, ACVR1B, MMP3, HTR2C, CMA1, PTGS2, ACACA, TEK, HDAC8, HNMT, BCAT2, ITK, DTYMK, CFTR, DHFR, HDAC9, ADH1C, RPS6KB1, PNMT, FECH, ABO, PLAU, NR1I2, BRD2, EDNRA, DYRK1A, FKBP1A, EDNRB, MAP2K1, CTSB, ADRA2A, RARA, TRAPPC3, ULK1, AKR1C3, TGFBR1, PPP5C, CBS, TAP1, NR1H4, SRC, AURKA, HDAC4, HTR1E, GPI, ANPEP, KCNH2, TYK2, CYSLTR2, GSK3B, CASP9, DRD1, PHF8, HSD11B1, AMY2A, GLRA1, THRB

Column: 12906_2024_4497_MOESM1_ESM.xlsx-Table_S5-Unnamed_1
Genes (33): PLK1, KIF11, LDHA, RORC, PLAU, CA9, CCNA2, TYMS, AURKA, CRABP2, FGG, TTK, FABP6, ERBB2, MMP12, HTR3A, MIF, EIF2AK1, STAT1, CHEK1, MMP9, HNF4G, ADORA2B, DPP4, AURKB, DTYMK, DHFR, EPHB2, NT5E, CDK1, LCN2, MET, MMP13
